Source: Rummagene, which extracts columns of genes from supplementary tables. Genes are given as human symbols even where the study used another organism, and not in the table's order.

Genes (10): GPX4, SLC7A11, SLC40A1, FTL, MAP1LC3B, TOMM20, TFRC, NCOA4, BNIP3, FUNDC1
Column: thnov15p7820s1.pdf-0-Antibodies

Genes (6): CYP17A1, STAR, CYP11A1, CYP19A1, GJA1, RDX
Column: thnov15p7820s1.pdf-1-PARKIN

Paper: PMC12316035
